Paper: PMC8629787
Gene lists read by software from the paper's tables and supplementary files (Rummagene). Names were converted to human gene symbols, whatever the organism studied; row order is not kept.

Column: 18_2021_4009_MOESM1_ESM.docx-0-Gene_names
Caption: Supplementary file1 (DOCX 1834 KB)
Genes (109): HLA-DPB1, SLC7A1, ATP5MG, M6PR, RPL28, ABCC1, RPS11, TMX1, CD19, SNAP23, CD74, PKM, PTPRC, ABCC4, SLC2A1, PPT1, MAN2B1, RPL13, B2M, PCDHGC3, SDF4, HLA-DRA, SYPL1, BST2, SLC38A5, LNPEP, RPS3A, SLC44A2, RPS14, TMEM179B, RPS3, SLC1A4, RAN, LRRC8D, FAS, VAMP8, SCARB1, CDC50A, CD84, TFRC, SLC3A2, CAND1, CDK1, IL4R, MILR1, CHP1, SORL1, SLC29A1, EIF4A3, ATP5F1C, PCDH9, RPL19, SLC7A5, EVI2B, RPL23, SLC1A5, HLA-DRB4, GNPTAB, HLA-A, RPL9, GLG1, SLC25A3, HLA-DRB1, RPL11, SLC12A2, NCSTN, CD48, LDLR, MPZL1, ITGA4, CD53, RPS15A, RPS9, SLAMF6, ITGB1, PTPRA, GOLIM4, ICAM3, INSR, ANKRD13A, BSG, RPS2, SLC4A2, EHD1, CD38, RPS16, SLC25A5, SELPLG, SPN, ALCAM, CD22, TOMM22, ICAM2, EMB, ATP1A1, SLC4A7, SLC2A5, HYOU1, ATP1B3, RPS7, LGALS9, CD79B, ATP5F1A, TMEM106B, SIT1, ADAM17, LAMP1, PHB2, TGOLN2
